Paper: PMC3076072
Gene lists read by software from the paper's tables and supplementary files (Rummagene). Names were converted to human gene symbols, whatever the organism studied; row order is not kept.

Column: v1.xml-Table_3-Gene_symbol
Genes (13): COX6C, COX7B, COX7C, COXFA4, NDUFA1, NDUFA6, NDUFB3, NDUFB9, NDUFS4, NDUFS5, SDHA, SDHD, UQCRB
